Paper: PMC6256186
Gene lists read by software from the paper's tables and supplementary files (Rummagene). Names were converted to human gene symbols, whatever the organism studied; row order is not kept.

Column: fmicb-09-02762.nxml--Unnamed_0
Caption: H7N9 virus demonstrated two peaks in the patient blood (from Day 6 to Day **1**)  The expression levels of the total 30 defensins and the viral/bacterial loads along disease progressionH7N9Acinetobacter baumanniiDEFB4ADEFB4BDEFA4DEFA3DEFB131DEFB1DEFA5DEFA6DEFB136DEFB135DEFB133DEFB116DEFB115DEFB114DEFB113DEFB112DEFB110DEFB134DEFB121DEFB132DEFB128DEFB125DEFB123DEFB119DEFB124DEFB108BDEFB118DEFB126DEFB129DEFB127
Genes (29): DEFA5 DEFB4A DEFB118 DEFB110 DEFB108B DEFB112 DEFB119 DEFB116 DEFB127 DEFB114 DEFB113 DEFB135 DEFA4 DEFB4B DEFB115 DEFB136 DEFB124 DEFB126 DEFB128 DEFA3 DEFB125 DEFB129 DEFB131A DEFB123 DEFB121 DEFB1 DEFB132 DEFA6 DEFB134
